Gene lists read by software from the paper's tables and supplementary files (Rummagene). Names were converted to human gene symbols, whatever the organism studied; row order is not kept.

Genes (702): A2M, ABCA7, ABCB8, ABCC4, ABHD15, ABHD16A, ABI3, ABL2, ACSL1, ACSM3, ACSM5, ACSS1, ACTL7A, ADAMTSL2, ADAT2, ADGRE1, ADGRG1, ADGRG5, ADISSP, ADORA3, ADPRH, AIFM3, AIG1, AKR1A1, AKR1B1, ALDH7A1, ALG1, ALPK2, ALPK3, AMOT, ANGPTL6, ANKLE1, ANKRD22, ANKRD36, ANKRD36B, ANKRD9, ANKS1A, ANOS1, ANXA9, AOAH, AP1B1, APMAP, APPL2, ARG2, ARHGAP15, ARHGEF40, ARHGEF6, ARL5A, ARMCX4, ARMH4, ARRDC5, ARSG, ASPSCR1, ASTL, ATF6, ATOH8, ATP1B3, AXL, B3GNT5, BACE2, BCAR3, BEST1, BHLHE41, BIN1, BLNK, BRAF, BRINP2, BST2, BTG2, BTN3A3, C12orf75, C17orf107, C1QA, C1QB, C1QC, C3, C3AR1, C3orf70, C8orf58, CACNA1D, CACNB4, CALM2, CASR, CASS4, CC2D2B, CCDC144A, CCDC30, CCL2, CCL3, CCL3L1, CCL4, CCND1, CCRL2, CD14, CD1D, CD200R1, CD244, CD69, CD74, CD80, CD81, CD83, CD84, CDH26, CDHR1, CDKN1A, CEACAM21, CEBPD, CELF2, CELSR2, CERS4, CFI, CH25H, CHDH, CHN2, CHRNE, CHSY1, CIITA, CKB, CKS2, CLCN5, CLEC12A, CLEC17A, CLEC7A, CLEC9A, CLU, CMKLR1, COL5A1, COL8A2, COLQ, CPED1, CPM, CPVL, CRACDL, CREBL2, CREM, CSF1R, CSGALNACT1, CSRNP1, CTSC, CTTNBP2, CX3CR1, CXCL10, CXCL12, CXCR4, CYBA, CYBB, CYTL1, DDX20, DENND2B, DENND3, DEPTOR, DIP2C, DKC1, DLEU7, DNAAF1, DNASE2, DOCK2, DOCK3, DSCAM, DUSP1, DUSP2, EBI3, ECHDC3, EDN1, EGR1, EGR2, EGR3, EIF4A3, EIF4E, ELMO1, EMB, EML1, ENPP1, ENTPD1, EOLA2, EPB41L2, EPHA2, EPHB3, EPOR, ERCC6L2, ERMAP, ETFBKMT, ETV3, EVL, EZR, F13A1, FAM107A, FAM149A, FAM177B, FAM186B, FAM221A, FAM50B, FAM53B, FAM89A, FAR2, FARP1, FCAR, FCER1A, FCGBP, FCGR1A, FCGR3A, FFAR3, FFAR4, FGD4, FGL2, FHIT, FILIP1L, FLT1, FMNL3, FOLR2, FOS, FOSB, FOXI1, FOXRED2, FPR1, FUCA1, FUT1, FYB1, GAL3ST4, GAPT, GAREM1, GAS6, GASK1A, GCA, GFAP, GGTA1, GHRL, GIMAP4, GIMAP6, GIMAP7, GIMAP8, GLA, GLDN, GLS, GNG10, GNG7, GPR155, GPR183, GPR34, GPR65, GPX3, GSDMD, GSN, GSTM2, GSTM3, GSTM4, GUCY1A1, H2BC18, H3C1, H4C8, HAMP, HAS1, HAVCR2, HBEGF, HEATR3, HERPUD1, HIVEP3, HLA-DMA, HLA-DMB, HLA-DOA, HLA-DOB, HLA-DPA1, HLA-DPB1, HLA-DQA1, HLA-DQA2, HLA-DQB1, HLA-DRA, HLA-DRB1, HLA-DRB5, HOMER1, HPGDS, HS3ST1, HSD11B1, HSPB8, HTRA1, ICOSLG, ID2, IDH3A, IER2, IER3, IFFO1, IFITM10, IFNLR1, IGF1, IGFLR1, IGSF21, IGSF6, IKZF1, IL10, IL18, IL1A, IL1B, IL21R, IL2RA, IL36R, IL6, INKA1, INPP5D, INSIG1, IPCEF1, IQCN, IRAG1, ISG20L2, ITGA9, ITGAV, ITIH4, ITM2B, ITPKB, JAK3, JPT1, JUNB, KCNIP1, KCNK10, KCNMA1, KCNQ3, KCTD11, KCTD12, KDM6B, KIF18A, KIF21B, KLF2, KRABD3, LAIR1, LARGE1, LAT2, LDHD, LDLRAD4, LIG4, LILRA2, LILRA4, LIMK2, LIN52, LMBRD2, LMO7, LPAR5, LPAR6, LPCAT2, LPL, LRP6, LRRC4, LTBP3, LTC4S, LURAP1, LY75, LY86, LYNX1, LZTS1, M1AP, MAMDC2, MAP3K8, MAT2A, MCF2L, MEF2A, MEF2C, MELTF, MEST, MICAL1, MLH1, MLLT11, MMP2, MMRN1, MNDA, MPIG6B, MRC2, MS4A4A, MS4A6A, MS4A7, MSI2, MSLN, MSMO1, MVB12B, MVK, MYO6, MYO7A, NAA16, NABP1, NAF1, NAIP, NAV3, NBEA, NCKAP5, NEDD9, NEK10, NET1, NEU4, NEURL2, NFATC1, NFIA, NFKBID, NIPAL3, NIPSNAP1, NKD1, NLGN4Y, NLRP3, NME8, NOTCH1, NR4A1, NR4A2, NR4A3, NRARP, NRIP3, NUAK1, NUAK2, NUDT16, NUDT6, OBSL1, OLFML3, OLR1, OSM, OTUD1, OTULINL, OVOL1, P2RY12, P2RY13, P2RY6, PADI2, PALD1, PAOX, PAPOLG, PCCA, PCDH12, PCDHGC3, PCNX2, PDCD1LG2, PDE3B, PDE4B, PDGFB, PDGFC, PDIK1L, PDK4, PEX11G, PGBD4, PGCKA1, PIGU, PIK3R1, PIK3R3, PKD1L3, PLA2G4A, PLAAT4, PLAC8, PLAU, PLB1, PLBD1, PLCB2, PLD4, PLEKHG2, PLEKHG5, PLK2, PLPP1, PLVAP, PLXDC1, PLXNC1, PMFBP1, PMP2, POLA1, POLD1, POLE2, POMGNT2, POMK, PON2, POPDC1, POU2F2, POU5F1, PPIL2, PRF1, PRKCA, PRKN, PRMT9, PROS1, PRR5, PRUNE2, PSRC1, PTGER4, PTGS2, PTPN14, PUS10, QKI, QPRT, QRICH2, RALGPS2, RAMP1, RANBP2, RASGEF1C, RASSF4, RASSF5, RB1, RCBTB1, REEP4, REL, RFX5, RGL3, RGS1, RGS12, RGS13, RGS2, RHEX, RHOB, RIPOR3, RMI1, RNF125, RNF14, RNF149, RNF150, RNF19A, ROBO3, ROR2, RPGRIP1, RTN1, RXFP4, RYR1, SALL1, SAMSN1, SCIN, SCN1B, SCPEP1, SEC16B, SELENBP1, SELENOP, SELPLG, SERAC1, SERPINA1, SERPINB9, SERPINF1, SFMBT1, SFXN2, SGK1, SH2B3, SH3TC1, SIDT1, SIGLEC10, SIGLEC8, SIPA1, SLC12A4, SLC15A2, SLC18B1, SLC1A3, SLC24A1, SLC24A4, SLC25A35, SLC25A44, SLC26A2, SLC38A12, SLC43A2, SLC5A9, SLC7A5, SLC9A9, SLCO2B1, SLPI, SMARCA1, SNX9, SOCS3, SOCS6, SORL1, SPAG16, SPATA13, SPATA6, SPIB, SPICE1, SPNS3, SPRY2, SPTBN5, SPTLC2, SPTLC3, SRGAP1, SRGAP2, SRGAP2B, SRGAP3, SSH2, SSPN, ST3GAL5, ST6GAL1, ST6GALNAC3, STAB1, STAT4, STIMATE, STING1, STK32B, STX17, SUSD3, SVBP, SYAP1, SYN2, SYNDIG1, SYNDIG1L, SYT6, TAF1C, TAGAP, TAL1, TAMALIN, TAP2, TBC1D19, TCHH, TCOF1, TDRD10, TENM4, TEP1, TESC, TEX14, TFDP2, TFRC, TGFA, TGFB2, TGFBR1, TGFBR2, TGM4, THAP2, THBS1, TJP1, TLN2, TLR10, TLR3, TLR5, TLR7, TM6SF1, TMC7, TMEM107, TMEM119, TMEM168, TMEM176A, TMEM176B, TMEM229B, TMEM39A, TMEM54, TMEM86A, TMEM9B, TMIGD2, TMOD2, TNF, TNFRSF10B, TNFRSF11B, TNFRSF25, TNFRSF8, TNFSF13, TNFSF4, TNXB, TOMM40L, TP53I11, TREM2, TREML1, TRIB1, TRMO, TRNT1, TRO, TRPM2, TSPOAP1, TTC13, TTC21A, TTN, TTYH2, TVP23A, UBA7, UBAC2, UCP2, UNC5B, USP11, USP35, USP51, VASH1, VILL, VSIR, WIPF3, WLS, WNT2B, ZBTB16, ZBTB26, ZC3HAV1, ZCCHC12, ZDHHC11, ZDHHC14, ZFP3, ZFP36, ZFP36L1, ZMAT1, ZNF16, ZNF180, ZNF182, ZNF211, ZNF217, ZNF248, ZNF26, ZNF280C, ZNF30, ZNF331, ZNF439, ZNF445, ZNF471, ZNF48, ZNF502, ZNF566, ZNF57, ZNF597, ZNF615, ZNF649, ZNF678, ZNF682, ZNF79, ZNF8, ZNF823, ZNF844, ZSCAN31, ZSCAN5A
Column: 41598_2020_76657_MOESM2_ESM.xlsx-Sheet1-MG1
Caption: Supplementary Information 2

Genes (323): ABCB6, ACHE, ACVRL1, ADAMTS10, ADAMTS2, ADD3, ADGRG6, ADM5, ADORA2B, AGPAT5, AGTPBP1, AHCYL2, AIFM2, ALDOC, AMPH, ANAPC13, ANKRD28, ANPEP, ANTXR2, APOBEC3A, APOBEC3H, APOL3, ARHGEF12, ASB6, ATAD5, ATG4A, ATG9A, B4GALT5, BANK1, BBS1, BCKDHB, BICD1, BIRC3, BLVRA, C14orf93, C1GALT1, C5, C9orf72, CASP9, CCDC142, CCL22, CCR6, CCR7, CD1C, CD1D, CD1E, CD320, CD36, CD48, CEP128, CFP, CLEC4D, CLEC4E, CLP1, CMPK2, CNN2, CNRIP1, COASY, COL15A1, CPA6, CPSF4, CRISPLD2, CSTA, CSTF2T, CXCL1, CXCL10, CXCR2, CYFIP2, CYP1B1, CYP2S1, CYTIP, DCLRE1C, DGCR6L, DLEC1, DNAJC11, DOCK5, DRAM1, ECE1, EHMT2, ELP3, EMILIN2, EPAS1, EPHX3, EREG, EXOG, FAM234B, FAM50B, FANCG, FASTKD2, FBXO25, FBXO31, FCN1, FDXACB1, FHIP1A, FKBP1B, FLT3, FLYWCH1, FOLR3, FOXK1, FOXP1, FPR2, FRAT1, FYN, GAPT, GATB, GGT1, GIMAP2, GIMAP6, GLB1L, GMDS, GPR146, GPR153, GPR18, GRAMD2B, GRIK1, GSKIP, HIP1, HK3, HSD17B7, IFITM1, IFT57, IL10, IL18R1, IL7R, IRAK4, IRF4, ISG15, ISG20, ISOC1, ITGA2B, ITGA7, JAML, JMY, KBTBD11, KCNN4, KDM5B, KLHL24, KNTC1, LDLR, LDLRAP1, LEKR1, LGALS4, LILRB5, LIME1, LOXL4, LSP1, LY9, MADD, MAMLD1, MARCKSL1, MCEMP1, MCM6, MED16, MEFV, MGAT2, MICAL2, MMP17, MMP19, MPI, MRPL24, MS4A14, MSANTD1, MSMO1, MTERF1, MTMR11, MTMR6, MYO1G, NABP2, NDUFAF1, NECAB3, NECTIN4, NEDD1, NFE2L3, NHEJ1, NKRF, NOCT, NSUN3, NTHL1, OPN3, P2RY14, PARP11, PCYOX1L, PEX10, PGM1, PGRMC2, PHLPP2, PICK1, PITPNC1, PJA1, PLA1A, PLAC8, PLS1, PMFBP1, POGLUT1, POLD2, PPP1R16A, PPP1R21, PPP1R26, PPP2R5B, PPP3CC, PREPL, PRKAB2, PRLR, PRMT6, PTGFRN, PTGS2, PYGO2, QNG1, RAB11FIP3, RAB33B, RAB3D, RAD51C, RBM41, RDH16, REPS1, RMND1, RPP25, RRP8, S100A12, S100A4, S100A6, S100A8, SASH1, SDC4, SEC23IP, SEL1L3, SELL, SERPINB2, SESN1, SH3BP4, SHROOM1, SLC16A10, SLC22A4, SLC25A40, SLC2A6, SLC30A1, SLC38A1, SLC46A2, SLC49A4, SLC5A3, SLC66A3, SLC6A6, SLCO3A1, SMAGP, SMG9, SMIM3, SMYD3, SNAP47, SNX10, SNX20, SP4, SPSB2, SQOR, STARD4, STAT4, STS, TARBP2, TBC1D15, TBC1D2, TBC1D8, TDRD9, TES, TFDP2, THEM6, TIGD6, TIMP1, TJAP1, TMCC1, TMEM101, TMEM167B, TMEM38B, TMEM69, TMEM71, TMSB4Y, TMTC4, TNFRSF18, TNFSF15, TOPORS, TPD52, TPM1, TRAF3IP3, TRAPPC9, TRIM25, TRIT1, TRMT6, TVP23A, TXNIP, TYSND1, UBE2V2, UBE3D, UCP3, ULK4, UPRT, USP31, UTP14C, UTP15, VAV3, VCAN, VDR, WDR73, WWC2, ZBTB35, ZBTB41, ZBTB9, ZC3HC1, ZFAT, ZNF114, ZNF211, ZNF250, ZNF260, ZNF263, ZNF3, ZNF304, ZNF319, ZNF43, ZNF460, ZNF48, ZNF484, ZNF518B, ZNF574, ZNF691, ZNF765, ZRANB1
Column: 41598_2020_76657_MOESM2_ESM.xlsx-Sheet1-MG2
Caption: Supplementary Information 2

Genes (18): CD247, CD274, CD3D, CD3E, CD3G, CD4, CSK, HLA-DPA1, HLA-DPB1, HLA-DQA1, HLA-DQA2, HLA-DRB1, HLA-DRB3, HLA-DRB5, LCK, PDCD1, PDCD1LG2, PTPN6
Column: 41598_2020_76657_MOESM2_ESM.xlsx-Sheet1-PD1-signaling
Caption: Supplementary Information 2

Genes (19): APOL3, B4GALT5, BIRC3, CCR7, CD48, CMPK2, CYTIP, DRAM1, EMILIN2, IL10, ISG20, KCNN4, MMP19, MYO1G, PTGS2, SERPINB2, SLC2A6, SQOR, TRIM25
Column: 41598_2020_76657_MOESM2_ESM.xlsx-Sheet1-NFkB-signaling
Caption: Supplementary Information 2

Genes (6): AIF1, CD14, CSF1R, FCER1G, FCGR3A, TYROBP
Column: 41598_2020_76657_MOESM2_ESM.xlsx-Sheet1-Macrophage
Caption: Supplementary Information 2

Genes (14): ADORA3, ADRB2, BHLHE41, BIN1, CCL4, KLF2, NAV3, P2RY12, RHOB, SALL1, SIGLEC8, SLC1A3, SPRY1, TAL1
Column: 41598_2020_76657_MOESM2_ESM.xlsx-Sheet1-Microglia-derived_macrophage
Caption: Supplementary Information 2

Genes (52): ARG2, BHLHE40, CD74, CD93, CIB1, CIITA, CREM, CYBB, CYRIA, CYTH1, DOK3, DSE, EMB, FGR, FOSL2, FPR3, FXYD5, GPR132, GPR65, HLA-DMB, HLA-DQA1, HLA-DRB5, IFITM2, IL10, IL1RN, IQGAP1, ITGA4, KYNU, LYZ, METRNL, MS4A6A, MS4A7, MXD1, NFIL3, PDE4B, PIM1, PLAC8, PLBD1, PLTP, PTPN7, S100A11, SAMHD1, SH3BGRL, SLC66A3, SPINT2, SYNGR2, TGFBI, THBD, TMEM123, TNFSF13, TREM1, VOPP1
Column: 41598_2020_76657_MOESM2_ESM.xlsx-Sheet1-BMDM
Caption: Supplementary Information 2

Genes (14): AIMP1, CCL2, CD163, CSF1, CX3CL1, CXCL12, HGF, ICAM1, IL33, OSM, P2RY12, SEMA3A, SPP1, VEGFA
Column: 41598_2020_76657_MOESM2_ESM.xlsx-Sheet1-Filtered_TAM_ligands
Caption: Supplementary Information 2

Genes (39): CAV1, CCR1, CCR5, CD4, CD44, CSF1R, CX3CR1, CXCR4, EGFR, EPHB2, FLT1, GPC1, IL2RA, IL2RG, IL6ST, ITGA4, ITGA5, ITGA9, ITGAL, ITGAM, ITGAV, ITGAX, ITGB1, ITGB2, LIFR, MET, NRP1, NRP2, OSMR, PLXNA1, PLXNA2, PLXNA3, PLXNA4, S1PR1, SDC2, SDC4, SIRPA, ST14, TYRO3
Column: 41598_2020_76657_MOESM2_ESM.xlsx-Sheet1-Filtered_TAM_receptors
Caption: Supplementary Information 2

Paper: PMC7658345
